Paper: PMC9637208
Gene lists read by software from the paper's tables and supplementary files (Rummagene). Names were converted to human gene symbols, whatever the organism studied; row order is not kept.

Column: 41698_2022_327_MOESM2_ESM.xlsx-Supplementary_Data_3-Unnamed_8
Caption: The median age at diagnosis was 69 years (SD ± **1**)  Supplemental Data
Genes (21): MSH6, BRCA2, MAP2K4, PIK3CA, PALB2, JAK2, BARD1, TP53, MET, PTEN, KRAS, MAP2K1, BRAF, JAK1, B2M, POLE, CDKN2A, RAF1, ERBB2, ATM, MAP3K1

Column: 41698_2022_327_MOESM2_ESM.xlsx-Supplementary_Data_4-Supplementary_Data_4_TruSight_Oncology_500_gene_panel
Caption: The median age at diagnosis was 69 years (SD ± **1**)  Supplemental Data
Genes (48): BCOR, BIRC3, BARD1, ARID2, BCORL1, BRCA1, ACVR1, BCL6, ASXL1, BLM, ACVR1B, ARID5B, ALOX12B, BCL2L11, ARAF, ANKRD11, BCL10, ANKRD26, BBC3, BCL2, AKT1, APC, ALK, ATR, BCL2L1, AKT2, ARID1A, BRAF, AKT3, AXL, AURKB, ARFRP1, ASXL2, AXIN1, BRCA2, BMPR1A, B2M, ATM, BCR, ABL1, BCL2L2, ABL2, AR, AURKA, ATRX, ARID1B, AXIN2, BAP1

Column: 41698_2022_327_MOESM2_ESM.xlsx-Supplementary_Data_4-Unnamed_1
Caption: The median age at diagnosis was 69 years (SD ± **1**)  Supplemental Data
Genes (52): BRCA2, CHEK1, CRKL, CDKN2C, EMSY, CDH1, CASP8, BRIP1, BRD4, CD79B, CBFB, BCL2, CSF3R, CTNNB1, CCND2, CCND3, CRLF2, BRAF, CDKN2A, BTK, CHD2, CCNE1, CALR, CEBPA, CTLA4, CDKN2B, CDKN1A, BRCA1, CUL3, CHEK2, CIC, CDK8, CD274, CSNK1A1, CCND1, CBL, CENPA, CDKN1B, CD79A, CDK6, CHD4, CARD11, CDK4, CDK12, CTNNA1, CREBBP, BTG1, CDC73, CD276, CSF1R, CD74, CTCF

Column: 41698_2022_327_MOESM2_ESM.xlsx-Supplementary_Data_4-Unnamed_2
Caption: The median age at diagnosis was 69 years (SD ± **1**)  Supplemental Data
Genes (49): DCUN1D1, DOT1L, EP300, ERBB2, CSF1R, EGFR, DNMT3A, EML4, DNAJB1, EPHA3, EIF4A2, EIF1AX, EGFL7, EPHB1, ESR1, DAXX, DNMT1, CYLD, ETV4, EZH2, DHX15, ETV5, ERCC3, ETS1, EPHA7, DIS3, EPHA5, EIF4E, DICER1, ETV1, EWSR1, ERCC2, ERBB3, ERCC4, CXCR4, AMER1, DNMT3B, ERCC1, ERCC5, EED, EPCAM, ERBB4, ERG, ETV6, DDX41, E2F3, DDR2, CUX1, ERRFI1

Column: 41698_2022_327_MOESM2_ESM.xlsx-Supplementary_Data_4-Unnamed_3
Caption: The median age at diagnosis was 69 years (SD ± **1**)  Supplemental Data
Genes (53): FOXP1, FOXL2, FGFR1, FANCE, FGF4, ESR1, FGF3, FGF1, FGF8, FOXO1, GATA1, FH, ABRAXAS1, FGF6, FANCL, FGF9, ETV1, FLT1, ETV4, FANCC, GATA2, FANCD2, FOXA1, FGF7, FANCG, FGF23, FGFR4, FGFR2, FYN, FGFR3, FLCN, FGF19, FLT4, ETS1, ETV5, GATA4, FGF2, FLI1, FGF5, FGF14, FANCF, FRS2, FGF10, FAT1, GABRA6, FLT3, FUBP1, TENT5C, FANCI, GATA3, FANCA, FAS, FBXW7

Column: 41698_2022_327_MOESM2_ESM.xlsx-Supplementary_Data_4-Unnamed_4
Caption: The median age at diagnosis was 69 years (SD ± **1**)  Supplemental Data
Genes (53): H3-3A, H3C15, IDH2, H3C1, GNAQ, GNAS, H3C12, H3C8, H3-3B, GID4, HLA-B, GNA13, ADGRA2, IFNGR1, H3-4, HGF, GRIN2A, GSK3B, H3C14, H2BC5, IDH1, GLI1, ID3, HSP90AA1, GATA6, HOXB13, HNF1A, HLA-C, EWSR1, H3C2, FGFR2, ICOSLG, H3C7, H3C3, HLA-A, H3C10, GNA11, H3C13, H1-2, H3C11, GRM3, HRAS, FGFR3, H3C4, FGFR4, HNRNPK, GREM1, GEN1, GPS2, H3-5, FGFR1, H3C6, HSD3B1

Column: 41698_2022_327_MOESM2_ESM.xlsx-Supplementary_Data_4-Unnamed_5
Caption: The median age at diagnosis was 69 years (SD ± **1**)  Supplemental Data
Genes (51): IGF1R, KRAS, IGF2, KDM6A, LZTR1, INSR, KLF4, JAK3, KEL, IL7R, KMT2C, INHBA, MAP3K1, FLT1, KDM5C, MALT1, KDR, INHA, LATS1, FLT3, LAMP1, KAT6A, IRS1, IRF4, LRP1B, LYN, JUN, KEAP1, IRF2, IKZF1, IKBKE, IGF1, JAK2, INPP4B, IRS2, LATS2, LMO1, MAGI2, KMT2B, FLI1, MAP2K1, MAP2K2, KLHL6, IL10, KMT2D, KDM5A, JAK1, INPP4A, KIT, MAP2K4, KIF5B

Column: 41698_2022_327_MOESM2_ESM.xlsx-Supplementary_Data_4-Unnamed_6
Caption: The median age at diagnosis was 69 years (SD ± **1**)  Supplemental Data
Genes (48): NKX2-1, KMT2A, MEN1, MAPK3, NCOA3, NOTCH1, MDM2, MAP3K4, MYOD1, MLH1, MGA, NAB2, MSH2, MYCL, MTOR, MED12, MLLT3, MST1R, NCOR1, MYCN, MYC, MRE11, MAPK1, MUTYH, MST1, MEF2B, NBN, MAX, MSH3, MITF, NFE2L2, NEGR1, NKX3-1, MCL1, MDM4, MET, NF1, MYB, MAP3K14, MDC1, MPL, MYD88, MSH6, NOTCH3, NF2, NOTCH2, MAP3K13, NFKBIA

Column: 41698_2022_327_MOESM2_ESM.xlsx-Supplementary_Data_4-Unnamed_7
Caption: The median age at diagnosis was 69 years (SD ± **1**)  Supplemental Data
Genes (53): PAX3, PAK5, NTRK3, PAX5, PDK1, PIK3CD, PLK2, NUTM1, PIK3C2B, PLCG2, PDGFRA, PIK3CG, PAX7, NOTCH4, MLLT3, PIM1, PIK3R2, PALB2, PBRM1, PDGFRB, PNRC1, PMS2, NRG1, PRKN, PIK3R3, NUP93, KMT2A, MET, PMAIP1, PAK3, PMS1, NRAS, KIF5B, PIK3R1, PDCD1LG2, NTRK2, PDCD1, PAK1, NPM1, PHOX2B, PAX8, PDPK1, PIK3CA, PIK3C2G, PHF6, POLD1, PARP1, PGR, NSD1, PIK3CB, PIK3C3, KIT, NTRK1

Column: 41698_2022_327_MOESM2_ESM.xlsx-Supplementary_Data_4-Unnamed_8
Caption: The median age at diagnosis was 69 years (SD ± **1**)  Supplemental Data
Genes (53): PTPN11, ROS1, PTPRD, RAD51C, NTRK1, PPP2R1A, RPS6KB2, RIT1, RAD51D, REL, RAD51, RAD50, POLE, RAD21, PAX3, RPS6KA4, PTPRT, RHOA, RECQL4, RANBP2, COP1, RET, PTEN, RARA, RAB35, NTRK2, NRG1, RAD51B, PRSS8, PTCH1, PRKAR1A, PTPRS, PRKDC, RASA1, RICTOR, QKI, NTRK3, RAD52, PPM1D, PPP2R2A, RBM10, RPS6KB1, RB1, PPARG, RHEB, RAD54L, PPP6C, PREX2, PRDM1, RAF1, RAC1, PRKCI, RNF43

Column: 41698_2022_327_MOESM2_ESM.xlsx-Supplementary_Data_4-Unnamed_9
Caption: The median age at diagnosis was 69 years (SD ± **1**)  Supplemental Data
Genes (53): PDGFRA, SH2B3, SUFU, SRSF2, RPTOR, SMARCD1, PAX7, STAT4, SHQ1, SOX17, SYK, PDGFRB, SDHA, SMO, SDHAF2, SF3B1, SLX4, PPARG, SDHC, SUZ12, SRC, RUNX1T1, SMAD3, SPEN, SOCS1, SMAD4, SOX9, SPOP, SMARCA4, RUNX1, STAT3, STAT5B, STK40, STAG2, SDHB, SMAD2, SMC1A, SLIT2, SOX10, SH2D1A, PIK3CA, SOX2, SETBP1, STAG1, SNCAIP, SDHD, SMC3, SETD2, RYBP, SPTA1, STK11, STAT5A, SMARCB1

Column: 41698_2022_327_MOESM2_ESM.xlsx-Supplementary_Data_4-Unnamed_10
Caption: The median age at diagnosis was 69 years (SD ± **1**)  Supplemental Data
Genes (45): RET, CLRN3, TAF1, TBX3, U2AF1, TRAF7, VHL, ROS1, VEGFA, TGFBR2, TET2, TERT, XIAP, RAF1, TET1, TP53, TCF3, TMPRSS2, ZBTB7A, TOP1, TOP2A, XPO1, TFRC, TRAF2, TP63, RPS6KB1, TSC2, WT1, ZBTB2, TGFBR1, ZRSR2, TCF7L2, ELOC, TNFAIP3, CCN6, YES1, TSHR, XRCC2, TFE3, TSC1, ZNF703, YAP1, ZFHX3, VTCN1, ZNF217

Column: 41698_2022_327_MOESM2_ESM.xlsx-Supplementary_Data_5-Supplementary_Data_5_Details_of_antibodies_used_for_immunohistochemistry
Caption: The median age at diagnosis was 69 years (SD ± **1**)  Supplemental Data
Genes (6): MUC6, CD274, MUC2, KRT7, MUC5AC, ERBB2
